Paper: PMC10831815 (part 1 of 3)
Source: Rummagene, which extracts columns of genes from supplementary tables. Genes are given as human symbols even where the study used another organism, and not in the table's order.

Column: main.nxml-Table_2-Gene
Genes (19): ADAMTS13, ATP8B1, AXIN2, CPE, CRY1, EPHA4, ERG, GPR17, LRP4, LRP6, MCC, PDGFRB, PKD2, SATB2, SEMA6D, SMAD1, TMSB4X, TUB, VSIG4

Column: mmc1.xlsx-Sheet1-Unnamed_0
Genes (1735): A2M, AAAS, AANAT, ABAT, ABCA1, ABCB1, ABCB11, ABCB4, ABCC6, ABCG2, ABCG5, ABO, ACADS, ACD, ACE, ACE2, ACKR5, ACO1, ACP5, ACR, ACSL4, ACTA2, ACTG1, ACVRL1, ACY1, ADA, ADA2, ADAM10, ADAM12, ADAM15, ADAM17, ADAM19, ADAM33, ADAM8, ADAM9, ADAMTS1, ADAMTS13, ADAMTS4, ADAMTS9, ADCY8, ADCYAP1, ADH1C, ADM, ADO, AFF3, AFM, AFP, AGA, AGER, AGGF1, AGK, AGL, AGO1, AGO2, AGRN, AGT, AGTR1, AHCY, AHI1, AHR, AHSG, AIMP1, AIP, AIRE, AK2, AKR1B1, AKR1B10, AKR7A3, AKT1, ALB, ALDH1A1, ALDH2, ALDOA, ALK, ALOX5, ALOX5AP, AMBP, AMELY, AMH, ANG, ANGPT1, ANGPT2, ANGPTL2, ANGPTL3, ANGPTL4, ANKRD1, ANPEP, ANTXR1, ANXA1, ANXA2, ANXA3, ANXA4, ANXA5, AP3B1, AP3S2, APAF1, APBB1IP, APC, APC2, APCS, APOA1, APOB, APOE, APOM, APP, AQP1, AQP2, AQP3, AQP4, AQP5, AQP8, AQP9, AR, ARC, AREG, ARG1, ARRB1, ARSB, ARSD, ASL, ASNS, ASPN, ASXL1, ATAD2, ATF2, ATF3, ATF4, ATF6, ATG16L1, ATG4A, ATG4B, ATG5, ATG7, ATM, ATP7B, ATP8B1, ATR, AURKA, AVP, AXIN1, AXIN2, AXL, AZIN1, B2M, B4GALNT1, BAAT, BAG3, BAMBI, BAP1, BAX, BCL11A, BCL2, BCL6, BCL6B, BCR, BDNF, BECN1, BGN, BID, BLK, BLM, BMI1, BMP1, BMP2, BMP3, BMP4, BMP7, BMPER, BNIP3L, BOC, BPI, BPIFA1, BPIFB1, BRAF, BRCA1, BRCA2, BRD4, BSG, BTC, BTD, BTF3, BTK, BUB1, BUB1B, C1QBP, C1QTNF2, C1QTNF5, C2, C3, C5, C6, C7, C9, CA1, CA3, CA9, CACNA1C, CAD, CADM1, CALCR, CALM2, CALR, CAMP, CAMTA1, CAP2, CAPN2, CARD10, CARD9, CASP1, CASR, CAST, CASZ1, CAT, CAV1, CC2D2A, CCK, CCL11, CCL13, CCL15, CCL17, CCL18, CCL19, CCL2, CCL20, CCL21, CCL22, CCL24, CCL26, CCL27, CCL28, CCL3, CCL4, CCL5, CCL7, CCL8, CCM2, CCN1, CCN2, CCN3, CCN4, CCN5, CCN6, CCNA2, CCNB1, CCNB2, CCND1, CCND2, CCR1, CCR10, CCR2, CCR3, CCR4, CCR5, CCR6, CCR7, CCS, CCT7, CD101, CD109, CD14, CD151, CD163, CD19, CD1D, CD2, CD200, CD207, CD209, CD22, CD226, CD24, CD244, CD247, CD248, CD27, CD28, CD2AP, CD33, CD34, CD36, CD37, CD38, CD4, CD40, CD40LG, CD44, CD46, CD47, CD48, CD5, CD55, CD58, CD59, CD5L, CD63, CD68, CD69, CD7, CD70, CD72, CD74, CD80, CD81, CD82, CD83, CD86, CD9, CD93, CD96, CD99, CDC25C, CDC42, CDCP1, CDH1, CDH11, CDH17, CDH2, CDH23, CDHR2, CDK1, CDK2, CDK4, CDK6, CDKN1A, CDKN1B, CDKN2A, CDKN2B, CDKN3, CDO1, CDX2, CEACAM1, CEACAM3, CEACAM5, CEACAM6, CEBPB, CEL, CELSR3, CEP290, CETN2, CFB, CFH, CFHR1, CFP, CFTR, CGA, CGN, CHCHD4, CHD3, CHGA, CHI3L1, CHIT1, CHN1, CIC, CILP, CISH, CIT, CKAP4, CKS1B, CKS2, CLC, CLCN5, CLDN1, CLDN2, CLDN4, CLEC4C, CLIC1, CLMN, CLOCK, CLU, CMA1, CNDP2, CNP, CNTF, CNTNAP2, COL11A1, COL14A1, COL15A1, COL1A1, COL1A2, COL3A1, COL4A1, COL4A2, COL5A1, COL5A2, COL6A3, COMP, COX17, COX7B, CP, CPA1, CPB2, CPE, CPM, CPS1, CPTP, CPXM1, CPZ, CR1, CRB3, CREB3L1, CRH, CRIM1, CRIP3, CRKL, CRLF3, CRLS1, CRP, CRTAC1, CRY1, CS, CSF1R, CSF3R, CSK, CSMD1, CSRP2, CSTB, CTBP1, CTCF, CTH, CTHRC1, CTLA4, CTNNA1, CTNNB1, CTRC, CTRL, CTSA, CTSB, CTSE, CTSG, CTSK, CTSL, CTSS, CTSZ, CUL3, CX3CL1, CX3CR1, CXCL1, CXCL10, CXCL11, CXCL12, CXCL13, CXCL14, CXCL16, CXCL2, CXCL5, CXCL6, CXCL8, CXCL9, CXCR1, CXCR2, CXCR3, CXCR4, CXCR5, CXCR6, CXXC5, CYBA, CYGB, CYP11B2, CYP1A2, CYP21A2, CYP27A1, CYP27B1, CYP2A6, CYP2C8, CYP2D6, CYP2E1, CYP2J2, CYP2R1, CYP2S1, CYP3A4, CYP3A5, CYP7A1, CYP8B1, DAO, DBP, DCC, DCD, DCLK1, DCN, DCT, DCXR, DDAH1, DDAH2, DDC, DDR1, DDR2, DDT, DEFA3, DEPDC5, DES, DGAT2, DGKA, DGUOK, DHCR24, DHCR7, DICER1, DKK1, DKK3, DLG5, DLK1, DLK2, DMD, DMGDH, DMPK, DNAH11, DNAH5, DNAJC6, DNMT1, DNMT3A, DNMT3B, DOCK8, DOK1, DPM1, DPP4, DPP8, DPP9, DPY30, DR1, DSE, DSG3, DST, DTL, DUOX2, DUSP5, DUX4, DVL2, E2F1, E2F4, EBP, ECD, ECM1, EDA, EDN1, EED, EEF1A1, EEF2, EFEMP1, EFNA1, EFS, EGF, EGFL7, EGFR, EGR1, EHF, ELAVL3, ELN, EMB, EMD, ENG, ENO1, ENO3, ENPEP, ENPP1, ENTREP2, EOMES, EP300, EPCAM, EPHA4, EPHX2, EPO, EPOR, ERBB2, ERBB3, ERBB4, ERCC2, ERG, ESD, ESR1, ETS1, ETV7, EWSR1, EXOC6, EXT1, EXT2, EYA2, EZH1, EZH2, F12, F13A1, F13B, F2, F3, F5, F8, FABP2, FABP3, FABP5, FADD, FAH, FAM111B, FAM114A1, FAM13A, FAP, FAS, FASLG, FASN, FBLN1, FBLN2, FBN1, FBXW7, FCAR, FCGR2A, FCN2, FCN3, FDXR, FEM1B, FER, FETUB, FEV, FGA, FGB, FGF1, FGF10, FGF18, FGF19, FGF2, FGF21, FGF23, FGF7, FGF9, FGFR1, FGFR2, FGFR4, FGL1, FGL2, FGR, FH, FHIT, FHL2, FLI1, FLNA, FN1, FNDC5, FOS, FOSB, FOSL1, FOSL2, FOXA1, FOXA2, FOXA3, FOXC1, FOXC2, FOXF1, FOXO1, FOXP1, FOXP3, FPR1, FSHR, FST, FSTL1, FSTL3, FTH1, FUT2, FUT3, FUT4, FUT6, FUT8, FXN, FZD1, FZD7, GAB2, GABBR1, GADD45B, GAL, GALT, GAN, GAPDH, GAS6, GAS7, GATA1, GATA3, GATA4, GATA6, GC, GCA, GCK, GCKR, GCLC, GDF15, GDF7, GDNF, GEM, GFAP, GHR, GHRL, GIMAP6, GIP, GIT2, GJC1, GK, GLA, GLG1, GLI1, GLI2, GLI3, GLO1, GLS, GM2A, GNAS, GNAZ, GNG10, GNPAT, GP2, GPBAR1, GPC3, GPI, GPNMB, GPR17, GPR87, GPT, GPX1, GPX3, GPX4, GREM1, GRK2, GRP, GRPR, GSDMD, GSTA4, GSTM1, GSTM2, GSTP1, GSTT1, GYPA, GZMA, H2AX, HAL, HAMP, HAS2, HAS3, HAT1, HBA2, HBB, HBD, HBEGF, HCN4, HDAC1, HDAC10, HDAC2, HDAC3, HDAC4, HDAC5, HDAC6, HDAC8, HDAC9, HDC, HECTD1, HES1, HEY1, HFE, HGF, HIC1, HIF1A, HIPK1, HIPK2, HIPK3, HJV, HK1, HK2, HKDC1, HLA-A, HLA-DMA, HLA-DOA, HLA-DPA1, HLA-DQA1, HLA-DQB1, HLA-DRB1, HLA-E, HLA-G, HLF, HLTF, HMBS, HMGA1, HMGA2, HMGB1, HMGB3, HMGCR, HNF1A, HNF1B, HNF4A, HNRNPA1, HNRNPUL1, HOPX, HORMAD2, HOXA2, HOXA9, HOXB13, HP, HPRT1, HPS1, HPSE, HPX, HR, HRC, HRG, HS3ST1, HSD11B1, HSD17B13, HSF1, HSP90AA1, HSP90B1, HSPA1B, HSPA5, HSPA9, HSPB1, HTRA1, HYAL2, ICAM1, ICAM3, ICOS, ID1, ID3, IDE, IDH1, IDO1, IDS, IER2, IFI30, IFI44L, IFIT1, IFIT3, IFNA10, IFNA17, IFNG, IFNGR2, IFNL1, IFNL3, IGF1, IGF1R, IGF2, IGF2R, IGFBP1, IGFBP3, IGFBP7, IGH, IGL, IK, IKBKB, IL10, IL10RB, IL12A, IL13, IL13RA1, IL15, IL16, IL17A, IL18, IL1A, IL1B, IL1R1, IL1RN, IL2, IL21, IL22, IL22RA1, IL23A, IL23R, IL26, IL27RA, IL2RA, IL32, IL33, IL4, IL5, IL6, IL6R, IL7R, ILK, IMP3, IMPACT, INA, ING4, INS, IRAK1, IRAK4, IRF1, IRF4, IRF5, IRF7, IRF8, IRS1, ITGA11, ITGA6, ITGAE, ITGAV, ITGB1, ITGB2, ITGB6, ITGBL1, ITIH4, ITK, ITLN1, ITPA, IVD, JAG1, JAK1, JAK2, JAM2, JARID2, JUN, JUNB, KCNQ1, KDM3A, KDM6A, KDR, KEAP1, KHK, KIF21A, KIT, KL, KLF10, KLF11, KLF15, KLF4, KLF5, KLF6, KLHL11, KLHL12, KLHL15, KLHL27, KLK1, KLK2, KLK6, KLRG1, KMO, KNG1, KRAS, KRT10, KRT14, KRT16, KRT18, KRT19, KRT6A, KRT8, KY, L3MBTL1, LAMA3, LAMB1, LAMC1, LAMP1, LAMP3, LAP3, LASP1, LAYN, LBP, LBR, LCK, LCN2, LCT, LDLR, LECT2, LEF1, LEP, LEPR, LGALS1, LGALS3, LGALS3BP, LGALS9, LGR5, LHX1, LIAS, LIF, LIFR, LIG4, LIMK2, LIPA, LITAF, LMNA, LMO7, LMX1B, LOX, LOXL2, LPA, LPL, LPO, LPP, LRAT, LRG1, LRP1, LRP2, LRP4, LRP5, LRP6, LRRC32, LSR, LSS, LTA, LTBP2, LTBP4, LTBR, LTF, LUM, LYN, LYVE1, LZTS1, MAF, MAK, MAL, MAP1B, MAP2, MAP2K4, MAP3K4, MAP3K7, MAP4K4, MAPK1, MAPKAP1, MARCKS, MARCO, MASP2, MAT2A, MB, MBD1, MBD2, MBD4, MBL2, MBOAT2, MBOAT7, MBP, MC4R, MCC, MCHR1, MCM2, MCTP2, MDK, MDM2, MEOX1, MERTK, MEST, MET, MFAP4, MFGE8, MGMT, MGP, MIA, MIA2, MIB1, MICA, MIF, MIP, MITF, MLEC, MME, MMP1, MMP10, MMP12, MMP13, MMP14, MMP2, MMP28, MMP3, MMP7, MMP8, MMP9, MPG, MPI, MPL, MPO, MPP7, MR1, MRC1, MRE11, MRM3, MS4A2, MSC, MSLN, MT1M, MT4, MTA1, MTA3, MTAP, MTHFR, MTO1, MTOR, MTR, MTTP, MUC1, MUC16, MUC2, MUC4, MUC5AC, MUC5B, MUC6, MUC7, MUC8, MUTYH, MVD, MVP, MX1, MXD4, MYBPC3, MYC, MYH15, MYH7, MYOD1, MYOG, NAAA, NAF1, NAMPT, NANOG, NAT2, NBEAL2, NBR1, NCOA4, NCOA7, NCR1, NDFIP2, NDRG2, NEB, NEDD4, NEDD9, NELFCD, NELL1, NEU1, NEU2, NEU3, NEU4, NEUROD1, NF1, NFATC2, NFKBIA, NGF, NGFR, NHS, NLRC4, NLRC5, NLRP3, NMB, NMUR1, NNMT, NNT, NOD1, NOD2, NOS3, NOTCH1, NOTCH2, NOTCH4, NOX1, NOX4, NPB, NPC2, NPHP1, NPHS1, NPHS2, NPPB, NPPC, NPRL2, NPS, NPY, NQO1, NR1I2, NR4A2, NR4A3, NRDC, NRG1, NRM, NRP1, NRXN3, NSF, NT5E, NTM, NTN1, NTRK1, NTRK3, NTS, NTSR1, NUCLEOLIN, NUF2, OAS1, OAT, OCRL, OGDHL, OGG1, OLFM4, OLIG2, OMP, OPCML, OPTN, ORM1, ORM2, OSM, OSMR, OSR1, OTOR, P2RX7, P4HA1, P4HB, PACSIN1, PAG1, PAH, PAIP2, PAM, PAPPA, PARD3, PARN, PARP1, PAX5, PAX6, PAX8, PAX9, PBLD, PBX1, PC, PCNA, PCOLCE, PCSK1, PCSK7, PCSK9, PDC, PDCD1, PDCD4, PDE4A, PDE4D, PDE5A, PDE6A, PDE9A, PDF, PDGFA, PDGFB, PDGFRA, PDGFRB, PDIA3, PDIA6, PECAM1, PER1, PER2, PF4, PFAS, PGD, PGF, PGLYRP1, PGM1, PGM3, PGP, PGR, PHOX2B, PIAS1, PIEZO1, PIGN, PIGR, PIK3CA, PIK3R2, PINK1, PIP, PITX2, PKD1, PKD2, PKHD1, PKM, PLA1A, PLA2G1B, PLA2G2A, PLAU, PLAUR, PLG, PLIN2, PLK1, PLN, PLOD2, PLOD3, PLTP, PML, PNMA2, PNP, PNPLA3, PNPO, POLD1, PON1, PON3, POSTN, PPARG, PPARGC1A, PPL, PPP1R15A, PPP1R18, PPP1R3B, PPP2R2A, PPP3CB, PRC1, PRDM8, PRDX3, PRDX4, PRELID1, PRELP, PRG4, PRKACA, PRKAR1A, PRKAR2B, PRKCA, PRKCB, PRKDC, PRL, PRMT1, PROCR, PROM1, PROX1, PRSS1, PSMB10, PSMB8, PSMB9, PSMC6, PSTPIP2, PTAFR, PTCH1, PTEN, PTGS2, PTH, PTH1R, PTHLH, PTN, PTPN11, PTPN2, PTPRF, PTPRN2, PTPRZ1, PTS, PTX3, PVR, PVRIG, RAC1, RAMP2, RAMP3, RAN, RANBP2, RAP1A, RASAL1, RASSF1, RB1, RBM42, RBP4, RBPJ, RCAN1, RCAN2, RECK, REG1A, REG3A, REG3G, REL, RELB, REN, RFC4, RGMA, RGS12, RHD, RICTOR, RIPK1, RIPK3, RLF, RLN1, RLN2, RNF7, ROCK1, ROCK2, ROS1, RPE, RPGRIP1L, RPS9, RPTOR, RRAD, RRM2, RSAD2, RTEL1, RTN1, RUNX1, RUNX2, RUNX3, RXFP1, RXRA, S100A1, S100A11, S100A12, S100A2, S100A4, S100A6, S100A7, S100A8, S100A9, S100B, S1PR1, S1PR2, SAA1, SAA2, SALL4, SAMM50, SAMSN1, SAP130, SATB2, SAV1, SBDS, SCAI, SCD, SCGB1A1, SCN5A, SCT, SCX, SDC1, SDC4, SDHC, SDS, SELL, SEMA3A, SEMA3B, SEMA3C, SEMA5A, SEMA6B, SEMA6D, SEMA7A, SENP2, SERPINA1, SERPINA3, SERPINB2, SERPINE1, SERPINE2, SERPING1, SERPINH1, SET, SETBP1, SETDB2, SF3B1, SFN, SFRP1, SFRP2, SFRP4, SFRP5, SFTPA1, SFTPA2, SFTPC, SFTPD, SGIP1, SGK1, SGK2, SH2B3, SHBG, SHE, SHH, SI, SIAH1, SIGIRR, SIPA1L1, SIRT1, SIRT3, SIX1, SKP2, SLA, SLC11A1, SLC16A3, SLC26A6, SLC26A9, SLC29A3, SLC2A14, SLC34A2, SLC38A1, SLC38A4, SLC40A1, SLC41A1, SLC4A2, SLC6A14, SLC9A3, SLK, SLPI, SMAD1, SMAD2, SMAD3, SMAD4, SMAD7, SMC6, SMN1, SMO, SMS, SNAI1, SNAI2, SOCS1, SOCS2, SOCS3, SOD1, SOD2, SOD3, SORBS2, SOST, SOX1, SOX10, SOX18, SOX2, SOX3, SOX6, SOX9, SP1, SP100, SPAG9, SPARC, SPARCL1, SPATA31A3, SPHK1, SPI1, SPINK1, SPP1, SPR, SPRED2, SPRY2, SQSTM1, SRC, SREBF1, SRF, SRI, SRL, SRM, SRMS, SRSF1, SRSF2, SRSF3, SRY, SSBP1, SSPN, SST, SSTR1, SSTR2, SSTR3, SSTR4, SSTR5, ST3GAL2, ST3GAL4, ST6GAL2, STAM, STAT1, STAT2, STAT3, STAT4, STAT6, STH, STIP1, STK4, STMN2, STOM, STS, STX5, STXBP5L, SULF2, SUZ12, SYK, TAB1, TAB3, TAC1, TAF1, TALDO1, TASL, TAT, TBX1, TBX2, TBX4, TBX5, TCF21, TCF3, TCF4, TEC, TEP1, TERT, TES, TET2, TF, TFAM, TFE3, TFEB, TFF3, TFR2, TG, TGFA, TGFB1, TGFBI, TGFBR1, TGFBR2, TGIF1, TGM2, TH, THBS1, THBS2, THBS4, THOP1, THY1, TICAM1, TIGIT, TIMP1, TIMP2, TIMP3, TIMP4, TKT, TLL1, TLN1, TLR2, TLR3, TLR4, TLR5, TLR7, TLR8, TLR9, TM6SF2, TM9SF3, TMEM245, TMEM67, TMSB4X, TNC, TNF, TNFAIP3, TNFAIP6, TNFRSF11B, TNFRSF17, TNFRSF1A, TNFRSF6B, TNFSF14, TNFSF4, TNNT2, TOLLIP, TOM1L1, TOP2A, TP53, TP53I11, TP63, TP73, TPH2, TPM1, TPO, TPR, TRAF1, TRAF2, TRAF3, TRAF3IP2, TRAF6, TRAK1, TRB, TRG, TRIM22, TRIM32, TRIM35, TRIM39, TRIM41, TRIM5, TROAP, TRPA1, TRPC1, TRPC3, TRPC4, TRPC6, TRPM1, TRPM2, TRPM5, TRPM6, TRPM7, TRPM8, TRPV1, TRPV4, TRPV5, TSC2, TSHB, TSHR, TSLP, TSPAN13, TSPO, TST, TTK, TTR, TUB, TUBB, TUFT1, TUG1, TWIST1, TXN, TYR, TYRP1, U2AF1, UBC, UBE2C, UBE2Q1, UBE2V1, UBQLN4, UCHL1, UCP1, UGT1A1, UGT1A6, UGT1A7, UMOD, UQCRB, VAMP2, VAMP4, VCAM1, VCAN, VCP, VDR, VEGFA, VHL, VIM, VIP, VIT, VLDLR, VRK1, VSIG4, VTN, VWF, WFDC2, WIF1, WLS, WNT10A, WNT11, WNT2, WNT2B, WNT5A, WNT5B, WRN, WT1, WWTR1, XBP1, XDH, XG, XIAP, XK, XPC, XPO4, XRCC1, XRCC3, XRCC4, XRCC5, XRCC6, XYLT1, XYLT2, YAP1, YBX1, YBX3, YY1, ZC3H12A, ZEB1, ZEB2, ZFP36, ZNF143, ZNF217, ZNF454, ZNF622, ZW10, ZWINT
